Paper: PMC12809997
Gene lists read by software from the paper's tables and supplementary files (Rummagene). Names were converted to human gene symbols, whatever the organism studied; row order is not kept.

Column: 12886_2025_Article_4578.nxml-Table_4-Item
Genes (12): C2, C3, C4A, C5, C6, C7, DIO2, F2, F3, F5, MAB21L3, PLEKHM1

Column: 12886_2025_Article_4578.nxml-Table_5-Item
Genes (11): C2, C3, C4A, C5, C6, C7, DIO2, F2, F3, MAB21L3, PLEKHM1
